Paper: PMC10097698
Source: Rummagene, which extracts columns of genes from supplementary tables. Genes are given as human symbols even where the study used another organism, and not in the table's order.

Column: 41598_2023_32674_MOESM10_ESM.xlsx-Anova_P_values_for_all_genes-Supplementary_information_file_10_Anova_P_values_for_all_genes
Caption: Supplementary Information 10
Genes (71): NPHS2 LAMC1 IGF1 ENPP1 VPS11 ACTA2 TGFB3 TNFRSF1B VCAM1 CD68 VEGFB IL1B ANGPTL7 HIF1A CD3E GSTP1 CDH1 ACOX2 SLC2A1 TNF ANGPTL4 VEGFA ACE2 C3 AGTR2 NOS2 TIMP2 CX3CL1 CCN2 SMAD4 NPHS1 COL4A2 CXCL2 NOS3 CCR2 APOB WT1 TNFRSF1A LGALS3 COL1A1 AGER CCL2 ITGA3 HSPG2 TLR2 AGTR1 CDKN1A MRC1 CCL5 ITGA5 TLR4 CDH5 TGFB2 TGFB1 AGT CD8A MMP2 ADGRE1 CD80 IL6 SERPINE1 PDGFRB TIMP1 CD4 GREM1 FN1 ACTN4 IGFBP7 CXCL12 ACE LCN2
